Source: Rummagene, which extracts columns of genes from supplementary tables. Genes are given as human symbols even where the study used another organism, and not in the table's order.

Genes (6): F2, F7, ATP5PF, F5, F3, F8
Column: pharmaceuticals-14-01021.nxml--Formula
Caption: and their corresponding responses resulted in the following: EE%, PS and ZP prevailed in **Table 2**  23 full factorial experimental design; experimental runs, independent variables and estimated responses of 4e-loaded PEGylated bilsomesF1F2F3F4F5F6F7F8

Paper: PMC8540948
